Paper: PMC5580460
Gene lists read by software from the paper's tables and supplementary files (Rummagene). Names were converted to human gene symbols, whatever the organism studied; row order is not kept.

Column: viruses-09-00203.nxml--Cytokine
Caption: mock, TATV and ECTV inoculated mice at 24 h p.i. Data are summarized in **Table 5**  Changes in cytokine levels at 24 h p.i. in the PLNs of BALB/c mice inoculated via the FP with 1 × 106 PFU of ECTV or TATV 1,2,3CytokineEotaxinGM-CSFM-CSFTNF-αIL-5IL-13MIP-1αMIP-1βIFN-γIP-10LIFIL-12p70MCP-1MIGRANTESG-CSFVEGFIL-10IL-12p40IL-1βIL-15IL-17IL-6KCIL-3IL-9IL-1α
Genes (15): IL17A CXCL10 IL3 IL15 IL10 IL13 CXCL9 VEGFA LIF CCL2 IL9 IL6 IL5 CALCA CCL5
